Gene lists read by software from the paper's tables and supplementary files (Rummagene). Names were converted to human gene symbols, whatever the organism studied; row order is not kept.

Genes (518): PBRM1, BUB3, ZNF90, TBC1D10B, EMD, SON, DYNC1H1, RPS24, NUCLEOLIN, RPS16, RPL36A, TAGLN2, SDAD1, PA2G4, DDX27, ASNS, EPB41L5, SEC23IP, C11orf98, SF3B3, TTF1, RAB1A, ERC1, SCML1, U2AF2, SPAG9, MAVS, PPA1, NIFK, LYAR, CAAP1, RRP1B, FASN, PHB1, VCP, RBMX, TCP1, SRRM2, SYNE1, CSDE1, RAB11FIP1, TACC3, VCL, ILF2, TUBB, TMCC3, NF2, HSPA1B, HDLBP, NAP1L1, GAPVD1, MATR3, EIF2S1, RPS3A, SNRNP200, GOLGB1, CKAP4, RPS9, PHGDH, RPL35, CTPS1, SEL1L2, AP3D1, ATP2A2, RPL32, ANKRD11, NOM1, ATP1A1, PGAM5, CLASP1, AURKA, SLC25A3, EIF4G1, ALDOA, MBNL1, FTSJ3, TPD52L2, CKAP5, DVL2, DEK, HSPA8, TTN, SLC25A1, MRE11, TRIM28, PLEKHF1, ARFIP1, RSBN1, GSPT1, TRIOBP, DPYSL2, MCCC1, CLASP2, KPNB1, HNRNPU, SMCHD1, POLR1E, BSDC1, PCNT, KNOP1, DBT, SERBP1, EIF5, YWHAE, TPI1, RANGAP1, KHSRP, ANXA5, HADH, PGD, SND1, IRS4, RALY, MAOA, HNRNPH3, RPL36, MYH9, ATP5F1C, CCAR2, TKT, NUDC, POLR2A, ESYT2, LARP1, PDLIM1, STARD9, POLR1F, ARF3, CHD6, CANX, LARS1, NOC3L, CCDC59, TMF1, COPG2, HNRNPC, CUX1, GNL3, SHROOM3, CCT6A, RRP12, LAS1L, RPL19, DDX54, EEF1A1, DDX56, GAPDH, HUWE1, IGF2R, IPO5, HADHB, FLT4, LRRC59, ACTB, POLR1A, HNRNPR, EIF4B, PRP4K, AKAP12, RPL37, MRPS12, DYNC2I1, SF3B2, PCBP2, SSRP1, PPP2R1A, PRDX1, ACTN4, RBM25, NPEPPS, RPS2, PPIB, APC, GART, DDX24, CFAP44, MYH10, PLEKHA1, RBBP6, CEP170, FAU, DDX21, RPS5, TACC1, PGK1, YWHAQ, OSBPL3, GPATCH4, ATAD3A, GULP1, MSN, DCTN1, SLC25A5, UBA2, ARCN1, FLNA, PGRMC2, GPI, PES1, CEP78, VARS1, BUB1B, UBA1, ARGLU1, EIF3B, ELAVL1, PABPC1, CHD3, PPP2R2A, DDX3X, DHX15, RPL10, C1orf226, LDHA, PLEC, TBC1D4, C1orf35, ATIC, DVL3, BOP1, EPS15L1, BRD9, EIF2S2, NKAP, PARP1, U2AF1, SURF6, PTBP1, DHX16, ACTR1B, CORO1B, SAFB, GNAO1, DDX17, CSTPP1, TSPYL2, GOLGA4, LZTS2, SGO2, SPOUT1, RPS8, DAXX, RPL38, ACAT1, RPL5, AGAP3, PCNA, WT1, RRP1, CCT2, SYNCRIP, ACACB, RPSA, TPX2, PPP1CC, ACACA, RBM39, HACD3, IRAG1, RPS27A, HMGXB4, DDX52, BRD7, EIF3D, AGAP1, NSFL1C, DNM1L, U2SURP, RPS6, IGF2BP1, H1-10, NRDE2, LMNB2, RPS18, NKTR, ABCF1, VDAC1, HAUS6, BCOR, RAB11FIP2, LDHB, WWOX, SLC3A2, CAND1, AGTPBP1, CAPZB, ZCCHC17, GNL2, UBIAD1, TMEM87A, DDX5, ZNF598, UTP20, EIF4A3, SLC1A5, EPB41, RPL14, VDAC2, GNL3L, ARRB2, SFXN1, CCT5, TIMM50, PRDX2, EIF3A, ATP5F1A, ATP5F1B, GOLGA5, JUN, PPIG, PFKP, RPL26L1, AFG3L2, TMPO, THOC2, TMA16, H1-0, PRPF19, TPR, AP2B1, AFDN, ENO1, H2BC5, TCOF1, OSBPL6, PRPF40A, TAOK1, PCCA, MCCC2, PDCD11, ZFPL1, ACSL3, NPM1, RPL23A, GORASP2, KLC1, FAM114A2, LTV1, HSP90B1, EEF2, HLCS, MED1, CEP350, RPS4X, MYBBP1A, CS, HNRNPA2B1, HSPD1, RPL28, GCC2, PAICS, HSPA5, PHB2, EPRS1, ADAMTS1, RIOK1, RPL18, CHD7, YARS1, RARS1, LMAN1, RPL7, TUFM, PCBP1, NUMA1, XPOT, RPL7A, RPL15, COPA, RANBP2, TOP1, RPL6, PRKDC, RPL37A, RPL29, ANXA2, RPL34, CLTC, JPH1, ACLY, PKM, AHNAK2, HNRNPK, RABL6, DHX9, PTPN13, EPB41L3, H1-4, MTHFD1, RPS25, SMARCA4, RSBN1L, FKBP4, PCCB, DARS1, RPL10A, NOP56, TLN1, FRG1, MDH2, SSX2IP, MRPL36, EPB41L2, H4C8, CD2AP, ZMYM1, CKB, TERT, PHF8, HSPA4, CSE1L, RPL36AL, CYB5R3, SNX1, DNAH1, PHF6, GIGYF2, TAF3, SLK, ECD, XRCC6, EIF4A1, WIPI2, CHD4, PCM1, AKAP17A, RPL24, PFN1, COIL, NSA2, SHMT2, RPS11, EEF1G, BBX, RPL3, HNRNPA1, ARFGAP1, RPL26, NACA, MRTFB, EIF3I, SPICE1, NSUN2, NOS1AP, RBBP7, NAT10, TUBB4B, NUMB, DSP, RPS3, RPL22, SGPL1, IFIT5, AHNAK, ELOA, SRRM1, CHERP, PIP5K1A, PSMC2, ALDH18A1, SMAD3, RPL13, HIRA, UACA, TUBA1B, HNRNPL, MTPAP, RPS27, NKAPD1, GTPBP4, HSPA9, MAP1B, NONO, HNRNPM, COQ6, HNRNPAB, HSP90AA1, PRPS1, MAP4, RAN, FMNL3, CRK, CTR9, RPS23, SYAP1, RPS26, NOP58, IARS1, RPLP0, LUC7L2, LMNB1, EIF5B, SLC25A6, RPL27A, AKAP1, HNRNPH1, RUVBL1, RPL8, ITGA1, MICU1, NOL9, WARS1, RPS14, DDX41, WDR77, EZR, GDI2, UBN1, RCC2, MACROH2A2, PC, MACROH2A1, PPP1CB, CDK12, RAD50, HSP90AB1, RPL13A, RPL23
Column: joces-137-262160-TableS1.xlsx-Figure_1B-Unnamed_1

Genes (470): DKC1, RPS7, UQCC5, SNRPB2, DDX23, DDX50, SRP9, PRPF8, DNAJA1, PLGRKT, SLC27A1, PRPF6, PRMT1, RPL13A, RPL18, SRPK1, DHCR24, HNRNPR, CHD4, CBR3, HNRNPA2B1, CCT8, FAM114A2, EPB41L3, GTPBP4, EXOSC10, IARS1, CAD, CDC5L, MYH10, DYNC1LI1, SYNCRIP, RPL30, SLC27A4, EXOG, IGF2BP2, DNAJA2, RAB6A, PXYLP1, BCAP31, RPL8, RPS13, PSMD11, TRIM28, CLTC, SNRPD2, HSP90AA1, DHX15, DDX54, TPST2, SNRPE, RPL4, DDX47, ABHD12, KPRP, CBR1, PIP4P2, MTREX, COA3, S100A8, UXS1, GSTP1, ATP5F1D, SF3B2, SDHA, TPST1, ZC3HAV1, C1QBP, YWHAZ, IMMT, RTCB, RPL27A, RPLP1, SMIM7, RER1, HNRNPDL, GAPDH, EIF4A3, RPS24, KIAA2013, HSPA1L, COMTD1, KRR1, PRPF4, KARS1, SF3B4, MATR3, ERLIN2, RPL23A, HNRNPA0, HNRNPAB, RPL11, TMED7, RPS18, HSPA4L, RPN1, CAND1, EEF2, EEF1G, NAP1L4, TRAPPC3, PIP, RAPGEFL1, OCIAD1, TMED2, PRDX1, RPS16, HP1BP3, EEF1E1, QPCTL, POLRMT, SLC25A3, ENO1, PHGDH, UQCR10, DCD, MRPL40, SNRPD3, LYAR, MCM3, HNRNPC, HNRNPD, HNRNPUL1, PABPC4, FBXO22, ATP5F1B, CYC1, HADHA, SSB, JUP, RPL17, RPS3A, LETMD1, PABPC1, RMDN3, HSPA4, IGF2BP1, MYO6, MRPS27, RBM39, TGM3, MGST3, POLR1A, SELENOH, HNRNPA3, RSL1D1, BYSL, SRP68, GRPEL1, RPL3, NONO, RPL21, PTBP1, CCT3, DSP, PRPSAP2, DDX27, DYNC1I2, RPL37A, ADRM1, RPL31, AMOT, MYBBP1A, PSMC5, DLST, RPS28, RPL10A, HSPD1, EPPK1, DMD, OSTC, RPL24, RPL19, ACLY, RPSA, KATNA1, EBNA1BP2, RPL34, RAD50, RPS3, TUBA1C, ZFPL1, DDX24, DDX17, LARS1, ILF3, HNRNPF, HADHB, POMGNT1, SRSF5, IGF2BP3, HNRNPH1, SRP14, SMARCA5, PURA, TMEM109, RUVBL1, STK10, SSBP1, RPS12, EPRS1, CCDC127, TPR, PDHB, PES1, HAGH, DARS1, MRPS5, SF3A3, RPL35, POLR2B, NOP2, PACC1, FAM114A1, LEMD2, SNRPA, ABCB10, PFN1, VTI1B, U2AF2, MYH9, NAT10, MRS2, GRWD1, PUF60, SF3B3, POLR2H, NIFK, RPL26, GSTM2, PDCD2L, PAM16, MTDH, RALY, SF3A1, SF3B1, XRCC6, GNB1, MOV10, RPS19, RPN2, ACTL6A, TUBB, VIM, YME1L1, HNRNPU, SART3, TRIP13, RPS11, TMEM167B, MGAT2, LIN28B, SNRNP200, SF3B6, MRPS22, KPNA2, SMC2, NAP1L1, EFTUD2, RPL22, LANCL1, G3BP2, CORO1C, CKAP4, HSPA5, PRPF3, RPS20, VCP, NOP56, SFPQ, GLCE, RPL36, CCT4, YWHAE, ENPP1, TXN, GLB1L2, RPL15, VTA1, LARP1, ERH, TMEM143, RAB2A, ACTR1A, RNF44, NOP58, RPL9, PIP4P1, UTP20, DHX30, RPS4X, SMC1A, RAB2B, PSMD3, GLRX3, TCOF1, ZFR, YTHDC2, SEMA4C, ATP5F1A, ZNF574, CCT6A, SART1, RPS2, DDOST, EIF3B, METTL26, EEF1A2, RPL7, SPTBN1, PRPF19, RUVBL2, GBP1, RPA1, NUCLEOLIN, EXOSC9, ATAD3A, ABCD3, PAICS, RPL18A, ATP5F1C, PURB, IPO7, FLNA, RRP1, RPL6, RPS6, ACTBL2, FUT8, MRPL41, HSPA8, RPL5, PSMD14, ELAVL1, RPS15, FAM120A, PHB2, CHSY1, DDB1, DDX18, RBM28, LANCL2, KPNB1, PTCD3, EIF2S1, SEC61B, CARS1, RPL13, DYNC1H1, RPL32, MOGS, DAP3, SRP72, ZNF512, HNRNPK, RARS1, RPL35A, HNRNPL, LMNB1, RPL10, RPL29, GALNT2, MANEAL, RPL14, APOD, RPL23, NSUN2, RPS23, YIPF6, FAM20B, HIGD1A, PHB1, ARHGEF2, RPS17, RPS9, MT-ATP6, RPL7A, RANGAP1, FARSA, KIF14, MACROH2A1, GALNT3, AP2A1, DHX36, STAU1, EEF1B2, MUC19, IPO5, GSTM3, NUMA1, PDHA1, YBX3, SNRPF, GNL3, ALDH3A2, HSPA2, IRS4, ACAD9, CCAR2, B3GAT3, ILF2, LMNA, GOLIM4, RPA2, NME4, LYZ, AIMP2, SLC25A5, ATP5MK, KTN1, HACD3, AZGP1, YBX1, RPL12, H4C1, HNRNPUL2, ACTG1, SUPT16H, XRCC5, SPTAN1, DDX5, GALNT12, LRPPRC, CCT2, MDK, TMEM33, H1-10, HS2ST1, GSTA4, AAMP, PPP1CB, DHX9, RPS15A, PSMD1, PSMC2, CHPF2, AGK, HSPH1, NPM1, HSP90AB1, PABPN1, GOLM1, RPS25, RPL27, EEF1D, DDX21, OGDH, MRPL12, RBBP4, RPS5, RPS14, HSPA9, TOP1, RPL28, PCBP1, PRKDC, PARP1, PPP2R1A, MRPL48, PPIA, ACTB, HNRNPM, BOLA2, CEBPZ, DDX41, RPS8, DGKE, CCT7, DCTN1, TMED10
Column: joces-137-262160-TableS1.xlsx-Figure_1E_and_1F-Unnamed_14

Paper: PMC11441981
